Paper: PMC7343387
Gene lists read by software from the paper's tables and supplementary files (Rummagene). Names were converted to human gene symbols, whatever the organism studied; row order is not kept.

Column: elife-58603-supp1.docx-1-Protease
Caption: strains deposited at GISAID (https://www.gisaid.org/) (Elbe and Buckland-Merrett, 2017), as of April 28, 2020 (**Supplementary file 1a**)  Conservation of S1/S2 site and proteases predicted to cleave it.(a) SARS-CoV-2 variants in the RRARSVAS 8-mer peptide from 10,987 spike (S) protein sequences of the GISAID database. The specific variations are highlighted in Red. (b) Protease cleavage propensities for FURIN and the other proteases identified as similar from the vector space analysis conducted. Similarity (FURIN) ranges from 0 to 1. Highlighted green are amino acids occurring in greater than 10% of the cleaved substrates at that position (compiled from MEROPS). (c) List of single-cell studies analyzed and incorporated into the nferX resource (https://academia.nferx.com/)
Genes (7): FURIN, PCSK2, PCSK4, PCSK5, PCSK6, PCSK7, PLG
